Gene lists read by software from the paper's tables and supplementary files (Rummagene). Names were converted to human gene symbols, whatever the organism studied; row order is not kept.

Genes (13): CRIP1, CCN2, MYL9, CXCL1, KRTAP2-3, HACD1, DDIT4, BAIAP2L2, AP1M2, TACSTD2, LIMA1, HSD17B7, ATP8B1
Column: oncotarget-09-16185.nxml--Unnamed_0
Caption: We hypothesize that the genes whose expression changes in both PC-**3**  The genes which changed commonly between DU145-TxR/CxR and PC-3-TxR/CxR cellsGene NameKRTAP2-3BAIAP2L2TACSTD2AP1M2HSD17B7PTPLACTGFCRIP1LIMA1ATP8B1MYL9GeneNameCXCL1DDIT4

Paper: PMC5882326
